Paper: PMC9474891
Gene lists read by software from the paper's tables and supplementary files (Rummagene). Names were converted to human gene symbols, whatever the organism studied; row order is not kept.

Column: fgene-13-962774.nxml--Type
Caption: dysregulation of m6A methylation modification also causes neurodevelopmental abnormalities and neurological diseases (Figure 2; **Table 2**)  Functions of m6A modification-related proteins in neurological diseasesAlzheimer’s diseaseFTOHNRNPA2B1Parkinson’s DiseaseHNRNPCALKBH5Major depressive disorderStrokeYTHDF1YTHDC1GlioblastomaMETTL3WTAPYTHDF2IGFBP1/2/3
Genes (13): ALKBH5, FMR1, HNRNPA2B1, METTL14, METTL16, RBM15, VIRMA, WTAP, YTHDC2, YTHDF1, YTHDF2, YTHDF3, ZC3H13

Column: fgene-13-962774.nxml--Disease_type
Genes (9): ALKBH5, FTO, HNRNPA2B1, HNRNPC, METTL3, WTAP, YTHDC1, YTHDF1, YTHDF2
